Paper: PMC4717249
Gene lists read by software from the paper's tables and supplementary files (Rummagene). Names were converted to human gene symbols, whatever the organism studied; row order is not kept.

Column: AN20758251-27-046.nxml--Surface_antigen
Caption: **Table 1**  Typical surface antigens that occur with increased frequency in putative CSCs and were targeted in clinical trials [59] (see also Ref. [105])CD20CD33CD44CD52CD123EGFRHER2/neu
Genes (5): IL3RA CD44 CD33 CD52 EGFR
